Paper: PMC12203854
Gene lists read by software from the paper's tables and supplementary files (Rummagene). Names were converted to human gene symbols, whatever the organism studied; row order is not kept.

Column: KMAB_17_2516676.nxml-Table_1-Target
Genes (5): ADAMTSL5, ALB, CD274, IL17F, IL6R
